Gene lists read by software from the paper's tables and supplementary files (Rummagene). Names were converted to human gene symbols, whatever the organism studied; row order is not kept.

Genes (7): GMEB2 JUNB SP1 ZEB2 ZFP64 ZNF155 ZNF747
Column: biomolecules-15-00228.nxml-Table_4-Transcription_Factor_for_Analyzed_Protein

Paper: PMC11852485
